Source: Rummagene, which extracts columns of genes from supplementary tables. Genes are given as human symbols even where the study used another organism, and not in the table's order.

Genes (13): STAT6 STAT2 STAT1 ATG5 IRF3 MLKL DHX58 TLR2 ACVR1 JAM3 SMAD6 IRF7 STAT3
Column: mSystems.00481-19-st001.docx-0-ANTIBODIES_Reagents

Paper: PMC6832020
